Paper: PMC12587622
Source: Rummagene, which extracts columns of genes from supplementary tables. Genes are given as human symbols even where the study used another organism, and not in the table's order.

Column: 12935_2025_Article_3978.nxml-Table_1-Cuproptosis_core_genes
Genes (8): DLAT, LIAS, ATP7A, LIPT1, PDHB, DBT, DLST, DLD

Column: 12935_2025_Article_3978.nxml-Table_1-MSigDB_cuproptosis_genes
Genes (24): ATP6AP1, DLD, COX11, MAP2K1, SLC11A2, RAF1, AKT1, F8, CCS, SUMF1, ANKRD9, MT2A, PRNP, DLAT, ANG, MTF2, ABCB6, MAPK3, CYCS, NFE2L2, SCO1, ULK1, P2RX4, ADNP

Column: 12935_2025_3978_MOESM1_ESM.xlsx-S4_Prognostic_DEGs-Table_S4_Prognostic_analysis_of_1306_DEGs_with_a_univariate_Cox_regression_model
Genes (1173): CKS2, RNASE6, HS3ST3B1, STEAP1, SHE, GAB1, WARS1, HOXD1, NPTX1, C1orf53, NCOA2, ARF4, FAP, TMEM97, HSPB8, DLC1, FGFR3, PHLDA1, PSD2, LRRC56, ITGA5, ATAD2, SPRING1, EFEMP2, PIGZ, DUSP4, MAP2, RPL24, KCNRG, PDE3A, NLE1, NICN1, ZDHHC15, PFKP, RHOD, CD209, TXNIP, ABLIM1, TMEM101, GGT1, SUMF1, LDHD, SULF2, MYO5C, CD48, FAM107B, PDLIM3, ARHGEF16, RNF43, CTF1, ALDH1L1, PARVA, PSTPIP1, LGALS3, DUSP22, CCDC71, CXCL10, TLCD1, KLC3, MS4A6A, PRRT3, SPHK1, HYAL1, CORO2B, GPR19, DCT, HTRA3, VPS13B, OSBP2, SETBP1, C2, COX7A1, RPL39L, APOE, DPH3, EAF1, HLA-DPA1, NCALD, SCG3, PEG3, SYPL2, ADAMTS2, POLA1, FOXRED1, MISO1, GPC4, TERF1, MANBA, EPHX2, IDE, ASPM, SHQ1, GABARAPL1, COBL, SAMD9L, PDE4B, BTN3A3, PCDHB13, SLC35F2, GSTP1, TEKT3, POPDC3, THOC2, TRPV2, ALG1, HSPA1L, CXCL9, UNC5D, ITGAX, SPAG1, PLCL2, ANPEP, GSTO2, TACC2, PDCD1, PRDX4, MTMR14, AZGP1, TSPAN14, ZNF415, PHYHD1, TMEM86A, PLCD4, ZNF544, MYO7B, ULBP1, BCL11A, MPZ, IL1RAP, ECM1, FKBP11, DUOX1, GAS1, DNAJC3, MYO5B, FAS, L1CAM, COMMD2, ABCB10, SYNE2, DGKA, EPHA8, CD82, POGLUT2, SLC16A6, PLOD2, CAMK2A, CAV2, CD83, IFI27, PIWIL4, FOXD1, PARP8, LAYN, GPR27, CPXM2, PSTPIP2, RUNX1T1, DPP6, ME3, FGL2, PLN, VCPIP1, MANSC1, CDK2, TNNI3, TFAP2A, TMEM156, ISG20, WSB1, PALMD, ANAPC13, ISOC1, GLIS3, TFPI2, EXTL1, SPAG8, SYNPR, NDN, FEZ1, BEX2, E2F5, RAP2B, LAMA5, TMEM43, ADAMDEC1, SNAPC1, TMEM41A, MAN2A1, TMEM14A, DNAL1, RIMS2, HTRA1, ACVR2B, NMT2, HNMT, MGLL, FAM43B, LRRK2, SEMA3C, PAM, MACROH2A2, UNC13B, ERRFI1, SUSD2, PTPRN2, FKBP5, CDCA7, MAOA, ZDHHC3, CTNNB1, TRPM2, COCH, LYN, PLAAT1, CARD11, MMP9, NDUFB5, GEM, TMEM45A, ABHD6, CPT1C, TPR, CD3D, KCTD6, SACS, RUVBL1, SLC2A10, TAPBPL, RAB15, FZD6, NANP, DUSP15, GRK4, DERL1, CPVL, PIM1, OGG1, PRLH, SSR2, ST8SIA2, PLEKHG2, OSBPL2, EIF1B, HOMER1, OGDHL, ARHGAP24, SCGB1D2, GABARAPL2, CRELD1, CHN2, SOX9, CLXN, SNCA, VIRMA, PTGER1, RPUSD3, CAND2, SLC16A8, HTATIP2, FOXD2, NEXN, GZMH, SLC38A5, FAM20A, CEP15, EHHADH, TWIST1, SIRPG, DENND3, FCGBP, CA12, CTNND2, PROS1, UBE2V2, PRKCD, TGFB1I1, FOXF1, ST3GAL1, EEFSEC, PPIH, TNFSF13B, PSD3, PDK4, RANBP17, LYZ, ZFP2, RRM2B, SDC4, TFF3, RAPGEF3, MAP3K8, RASIP1, COBLL1, EMCN, HLF, SLC25A45, GPX7, ZMYND8, GPR153, SPARC, SENP2, GDF11, CCNB2, TES, PSMB8, SPATA18, RECQL4, RTN2, CLEC4A, PRAME, FMO4, SOX15, SLAMF6, FBP2, KCNQ2, ADRB2, SPP1, COTL1, CNNM2, GPD1L, CD58, HRK, TESK2, ST13, ACADVL, SCIN, SEPHS2, TUSC1, ARHGAP18, CHAC1, ENTPD1, CNTN1, TGFBI, DNALI1, IGFBP7, IRF6, RGS11, PPP1R3B, CD5L, CDH24, ACSL6, PLEKHA1, TRIB2, PTPN13, FKBP10, SIGLEC10, CEP135, DALRD3, KATNAL2, SPCS1, TRPV4, ATAD3C, SYAP1, NAP1L2, SYNJ2, ARMCX6, MTUS1, DPYS, SULT1A1, NR6A1, LAMB2, CCDC50, GLI2, DCP1A, ASRGL1, CLOCK, CPLX1, MYH14, CRIP1, CHD7, IMPA2, GZMK, ILKAP, LMO3, FAM24B, CYP2U1, DEPDC1B, JPH1, MEIS2, PLXNB1, PODN, OLIG2, TSPYL5, HERC5, NEDD9, GZMA, GAB3, PTGFRN, LAMC1, RNF125, IRF8, KCNA5, MANEAL, SLC22A4, FOXD3, PRKDC, DMRT2, B4GALNT4, CPNE7, RLN2, RBP7, BMPR1B, ARHGEF5, APOL6, CORO6, ALK, ETHE1, SSTR2, ID2, SPATA9, CYGB, C1QA, PCDHB16, FRMD4A, ITPKA, LMCD1, PLA1A, CEP192, LRCH3, BAMBI, CYSLTR2, CPA2, RASD2, ZBTB20, SLC44A3, COL9A3, CCL28, GLCE, MON1A, SSBP2, ZC3H12B, AMIGO2, GPR162, RBPJ, RORC, CNBP, STAT1, CDC25A, ASTE1, USP19, JAG2, UBR1, CD38, TSPAN7, COL22A1, C1QC, ZBED3, HES6, MMAA, EED, FLNC, TRAF5, SPN, PPP1R3C, BCAS4, RECQL, RTN4RL1, RAD54B, SLITRK2, TLR1, SERP1, AMDHD1, TPPP, ENTPD7, KIF7, CAMK1D, BBS4, PXDN, ADAM19, PDGFD, CLIC2, ERBB3, TCF12, LEO1, ZNF610, C1S, GIMAP7, PTGS1, IQGAP2, CD8A, ALDH5A1, ROBO3, GABRA5, SCCPDH, NFATC4, ITGA6, CETN2, CXCR4, PTPRH, MPPED2, ZNF662, ABCC4, BOC, GBP1, EIF4G3, MET, CD300LF, CHGB, KIT, MAL2, PIF1, PADI1, ZDHHC19, GRID1, NUDT18, SULT1A2, ALDH6A1, SLC29A4, KIF17, SLC1A1, H2AC25, HMCN1, KLK13, SLC25A21, EVI2B, CCDC127, SLCO5A1, SMARCA5, LAG3, FOS, CHI3L2, IMPA1, TRPM4, TSC22D1, TCN1, CSNK2A2, AUTS2, PHF20L1, TTYH3, PCDH17, TIPARP, MMACHC, IRX1, ADAM12, NRTN, ABHD14B, TMEM44, TRA2A, ZNF423, GIMAP4, MTRF1, RNF26, GNG4, CPEB4, SCRG1, ABHD3, GJB1, MSRA, ASPHD1, CD6, RRM2, VLDLR, FBXL7, GRIN2A, CNTN3, ADCK5, NSMAF, CD96, KLF4, NEK11, CACNA2D1, CREG1, FXYD1, MYO1G, CHCHD6, HSD17B1, TMEM119, TNIP3, DENND2C, PSMB9, AMZ1, LDLRAD3, SNX22, APOL1, LBR, SLC6A6, LDOC1, SHC4, MAP1A, BAZ1A, PCSK1, ESR1, S100A4, ASTN2, BCHE, ITGA4, BBX, ARIH1, ASIP, TFDP2, C1orf116, GCA, DECR1, ZNF581, ARHGAP28, B2M, SLC19A3, PBX3, PEPD, ACACB, RPL22, IGFBP2, EPSTI1, ACSL1, SUPT3H, ROR1, STEAP2, TDRD10, DOCK11, PLSCR1, RPL35A, SCN1B, KCNK1, MUC7, GBX2, HLA-F, CDCA7L, LEAP2, ME1, SMARCC1, ZNF467, SPARCL1, PLCD1, IL21R, ANXA4, SLC1A4, PSME4, SYN2, ASB9, LAMA1, NOM1, CD7, IFRD2, CD3E, EMID1, DCBLD1, PHLDA2, CTNNBIP1, C8orf76, SPATS2, APOM, TNFAIP2, TMEM42, ABI3, CCDC51, IL18BP, IMPDH2, MOSPD2, ARHGDIG, EDNRB, PPP1R13L, FAM50B, ZNF667, PCDHB4, MGST2, GBE1, PRICKLE2, MAP1B, ZNF532, BAP1, HECTD1, ADCY2, FXYD3, MRPS28, PRKAR2A, SYTL4, PSMA4, AFAP1L2, TAF2, KCNJ6, VIPR2, PHTF1, PPP1R14C, OSR2, BRPF1, S100A3, ZNF599, NT5E, DDAH2, CSPP1, RAP1GDS1, TTC21A, CDO1, NDUFAF1, DVL3, CYP2J2, SH3PXD2A, ABCA3, DZIP1, CDKN1A, SAP30, ZNF135, CDC27, HPSE, UBE2E3, PMP22, PIGH, VAV2, TNFRSF19, COL24A1, GYPC, HFE, CA8, OR51E1, CYP46A1, ANKDD1A, MAGEF1, MATK, DOK6, OPN3, C5orf34, SOSTDC1, TSPAN5, RGL3, ADPRH, JUN, ADCY1, CNTNAP1, CDH1, NR2F1, NPAS1, INPP4B, RSAD2, SAMD9, EEF1A2, RHCG, NSUN7, CXADR, FHIT, DTWD1, NTNG1, MS4A7, MPHOSPH10, RARRES2, CD2, SLFN11, RBM11, DOCK4, SGCD, MBOAT2, KIF25, EMILIN3, SLC35A5, RBM15B, FBXO16, BCAT1, ZBTB10, OLFML2A, HTR2B, POSTN, KCNS3, PCOLCE2, DCDC2, RAB6B, HLA-DMA, ZNF671, NPM2, ZNF608, EIF4E3, SPAG16, APEH, CD200, PRKCA, COX6A2, ESRRG, ENPP2, ADCY4, NQO1, HYAL2, LZTFL1, ENOSF1, LY6G5C, GPR37, MCM2, SPRY1, ENPP1, GSTA3, FRK, RCOR2, CCNE2, SH3D19, H2AC6, SATB1, CYP39A1, NTF3, MAL, BCL11B, LSM5, MRPL13, HSD17B8, DOCK10, C1R, PLA2G1B, RAB32, CGN, DIAPH2, TUSC2, HEMK1, P2RX4, ZNF560, IFI16, MR1, PPEF1, CDV3, PPARG, CAV1, CTH, ADAMTS14, COMMD6, CSPG4, PERP, CRABP2, GDF15, SFI1, PELI2, P4HA1, CDC25B, POP1, BFSP1, ESD, RPS9, CELSR3, MAPT, DPYSL2, OSBPL3, SAMHD1, SLC41A3, MLF1, HOMER2, MAD1L1, TMEM185A, PIK3C2A, REEP1, DLL4, PANX2, PRDM8, ADAM11, SEC22C, ZNF416, CEP72, STK32A, NIPSNAP3B, SFT2D2, PON3, ZSCAN1, OVOL1, PTGER4, SNX16, ACOT12, SERPINB9, SYTL2, ATP2C1, CPS1, LRRCC1, NBN, ACAA1, WNK4, SLC7A2, LPIN1, IFITM1, FABP3, PPFIBP1, GPM6B, ACOX2, NMNAT3, C1QB, ROPN1B, FBXO17, TFCP2L1, ARFGEF1, WDR72, HMMR, COPS5, AGPAT4, H1-2, FBXO15, PIK3R4, AK5, CUTA, SLCO3A1, EPHA5, MYOM1, PLSCR4, SLC3A1, FXR1, NCKIPSD, KLF11, PTP4A3, ZNF471, AMMECR1, ARX, COL4A1, NAPSA, KHDRBS3, SIAH2, ECSIT, NUSAP1, CEBPZ, ABCC12, CD247, NT5DC3, TCIRG1, PPM1K, ABCB4, MAP3K12, WIPI1, ITPR2, ASB10, ZHX1, KIF20A, PCDHB2, SLC45A3, RPL14, AFF3, TSPAN8, PAPSS2, HIGD1A, PLXNC1, PAG1, CCNG2, RAB11FIP1, RBKS, ANG, HOOK1, UBE2E1, SQLE, ZNF217, SLC16A10, TATDN2, WDR53, SLC29A2, GABRB3, CEBPD, SFMBT2, HDAC11, FAM3C, PPARGC1A, XAF1, PRUNE2, GATA4, DLL1, RPL32, KCTD17, RNASE4, ST6GAL1, FLACC1, VAPB, UNC5CL, MAP3K13, MARCKS, MFAP2, COL11A2, TMEM25, LTB4R, PCBP3, UBE2E2, SOX5, UCHL1, EZH2, ALDH1A3, SDC2, TRPM8, LOXL4, ARMC9, LARS2, ABCB7, HPGD, PIK3R3, KREMEN2, SCRN1, MCM4, KIF6, UBA2, ARMCX2, DNAJC19, SLC25A26, IL12RB2, GJA1, SLC6A16, KDELR3, YTHDF3, ABT1, SPTBN1, GJC1, PRF1, SLC38A6, ACSBG1, LRRN3, RARB, FKBP7, MYEOV, TRIOBP, SLC6A3, TAF5, SLC2A3, GADD45G, FJX1, RAB5A, LSM3, COL18A1, MID1, MC1R, CAMK1, GALNT14, PCDHB5, ADAM23, NETO2, FOXC1, TNFRSF1B, CLEC11A, VPS53, PELI3, NCAM2, EME1, CITED1, CLCNKB, ZNF197, NOX5, DYNLRB2, ARPC4, STAP2, CTSF, JARID2, DYSF, RASL11B, CCDC68, MAP4K3, TSPAN6, IQGAP1, MTBP, MGST1, DDX25, ADAMTS1, FUT3, NIPSNAP1, RPS5, CPNE5, LYPD3, MKRN2, TJP2, SLIT1, THBS2, SEMA3B, ENO3, MCF2, SDK2, MICA, TUBB, SOCS2, TUBA8, CD300A, ZC3H7A, ZNF704, TSPYL1, RHBDL3, BTG1, NKIRAS1, MSC, NELL2, CBLN3, TSGA10IP, CCL5, ZDHHC2, WWTR1, SFMBT1, PDLIM1, LIMS2, FABP5, FASTKD2, SH2D1A, IRF1, TMEM71, SORL1, PLEKHG4, JUP, CNTNAP5, DNAJC13, DLL3, SULT4A1, SPINT1, GTPBP8, NFIA, TOP2A, SIPA1L2, KCNJ4, GRIK3, PRRX1, ATP8B2, SORBS2, BBLN, VWCE, XPOT, FIBCD1, JAG1, ARC, SSX1, MAPK12, SLC6A15, SMAD9, PCOLCE, DISC1, TUFT1, COL11A1, SLC25A27, DYNC2H1, TACR2, CHL1, VGF, F7, RAB31, SLC25A32, RYR1, ROBO1, LRP8, HECW2, FDFT1, PPP3CA, MEGF10, HIP1, DHRS7B, CYRIB, METTL6, KLF15, FGF9, TAP1, INPP1, TKT, MMP12, NEIL2, SCAP, H1-10, SLC7A7, MPST, EFS, GFRA3, ATP8B3, ROPN1, ZNF546, SLC27A5, GPR156, IRAK1BP1, ALKBH7, MAN1C1, NUDT16, MELK, MAPKAPK3, APOL3, TUSC3, PAEP, NFKBIL1, SFXN5, PPM1E, NISCH, PRTG, SLC25A30, AHRR, KCNK2, EPM2A, LY96, SERPING1, CADPS2, ACTR8, MTFR1, MTDH, EOMES, GTF2E1, SNX25, MATCAP2, VNN2, KIAA1217, VAMP8, CA4
